Source: Rummagene, which extracts columns of genes from supplementary tables. Genes are given as human symbols even where the study used another organism, and not in the table's order.

Genes (53): CGA APCS MBOAT7 IL2RA ANGPT2 C4A AZGP1 S100A12 MST1R CST6 IGFBP1 PCSK9 NPPB APOC2 F11 APOD SELL SNRNP40 MET MIF CRP FSTL3 GSN LGALS3 HP APOL1 PLG CHRDL1 VEGFA IGFBP7 TF SERPING1 C3 COLEC12 AFM TTR F5 SOD2 GP6 FCN2 APP F7 SUMO3 IL6 IL10 LRG1 PF4 GDF15 STK16 FGF19 CR2 BMP10 ANGPT1
Column: 12014_2021_Article_9316.nxml--Gene
Caption: with known outcomes of prematurity. The participant gestational age at birth ranged from < **2**  Proteins identified in the studies included in this scoping reviewNPPBAPOC2SAACRPMIFSAA-2TTRHPSNRNP40MBOAT7APOL1SUMO3FCN2TFSOD2CHRDL1PCSK9FGF-19MST1RCGACST6PLGIGFBP-7SERPING1C3F5C4ALRG1APCSAPODORM 1AZGP1PF4APPSTK16AFMGSNLGALS3VEGFAANGPT2ANGPT1BMP10METS100A12IL6IL10CR2F7F11SELLIL2RAGP6COLEC12FSTL3GDF15IGFBP1

Paper: PMC8048323
